Paper: PMC6021817
Gene lists read by software from the paper's tables and supplementary files (Rummagene). Names were converted to human gene symbols, whatever the organism studied; row order is not kept.

Column: mmc7.docx-0-Gene
Caption: Table 5SList of isoforms or proteolytic products of proteins found to be differently regulated by AgNPs exposure. Spot Id, UniProt accession number, Gene, protein identification are also provided
Genes (5): ADAM28, EEF2, ENO1, NUDC, PSMA5

Column: main.nxml--Name
Caption: with respect to 10 μg/mL AgNPs at 24 h and 72 h exposure, respectively. **Table 3**  Overlap of protein identifications between the two proteomics approaches at two experimental times. a) 24 h and b) 72 h experimentHSPA1AATP5A1ANXA2GAPDHTUFM
Genes (5): ANXA2, ATP5F1A, GAPDH, HSPA1A, TUFM

Column: mmc3.xls-b-Unnamed_11
Caption: Table 2SList of deregulated proteins identified in individual 2D gel spots of Caco-2 cytoplasmic extracts. Each protein spot has been assigned a UniProt Accession Number, the protein symbol, the protein coverage, the number of identified peptides and amino acids, the molecular mass, the calculated pI and a probability score. Quantitative changes after AgNPs treatment (1 μg/mL AgNPs vs Ctrl and 10 μg/mL AgNPs vs Ctrl) are reported (p value and fold change) for individual proteins. a) 24 h and b) 72 h experiment
Genes (59): ADAM28, AIFM1, ANXA11, ANXA5, AP1G1, ARID4A, ARPC5, CCT8, CHMP4B, CS, DENND2C, DOK7, ECI1, EEF2, EEF2K, FKBP4, GAPDH, GFAP, GLRX3, GSS, HEBP2, HSP90AA1, HSPA1A, HSPD1, HYOU1, IDH1, IFT88, IGF2BP1, KLKB1, KRT18, LTA4H, MCCC2, MDH1, MPST, NUDC, PDIA6, PKM, PLIN3, PPA1, PRDX1, PRKD3, PSMC3, PTGES3, RNASEH2A, SEC13, SERPINH1, SH3PXD2A, SHMT2, SPRYD4, ST13, SYNCRIP, TAGLN2, TCP1, TRIM28, TUBB4B, TUFM, UGDH, VDAC1, VPS50

Column: mmc2.xls-a-Unnamed_11
Genes (31): AHCY, AIFM1, ALDH2, ANXA2, ANXA5, ATP5F1A, CFL1, DOK4, ENO1, ETFA, FH, GAPDH, GOT2, HSPA1A, HSPA5, HSPH1, KHSRP, LDHB, NFATC2, P4HB, PLIN3, PPP1R12A, PRRC1, PSMA5, RACK1, RCN1, RNASEH2A, SLC4A1AP, SPRYD4, TTF2, VCL
